Source: Rummagene, which extracts columns of genes from supplementary tables. Genes are given as human symbols even where the study used another organism, and not in the table's order.

Genes (50): USP31, MPHOSPH9, MYPN, KCTD3, SCO2, PLEKHA6, STRN4, FOXC2, SMTN, BAG1, PPP1R13L, SIPA1L1, EIF4ENIF1, NCOR1, PABIR1, BAG3, MADD, TROAP, NDUFAF3, HECTD3, NCOR2, LIMA1, LDB1, CARD10, SDF2L1, BMP2K, STIL, TANGO6, RIN1, SHKBP1, HR, CLIP2, SIK3, RTEL1, VWA8, MAP1A, CDC42EP1, TELO2, DDX11, PTPDC1, POLR2B, FAAP100, TSEN15, CAD, DENND4A, IMPA1, CEP192, PRP4K, PDE8B, NF1
Column: elife-63181-fig8-figsupp1-data1.xlsx-Hertz_et_al_2016_Mol_Cell-Unnamed_1
Caption: Table of proteins containing the [ST]-P-x(4,10)-[RK]-[VIL]-x(2)-[VILM] sequence in a dataset of B55α interactors (Hertz et al., 2016) and potential in vitro B55α mitotic substrates (Kruse et al., 2020)

Paper: PMC8575462
